Paper: PMC9018830 (part 5 of 5)
Gene lists read by software from the paper's tables and supplementary files (Rummagene). Names were converted to human gene symbols, whatever the organism studied; row order is not kept.

Column: 41467_2022_29675_MOESM7_ESM.xlsx-Gene_Modules_Oetjen-PLASMOCYTOID_DC
Caption: EPCR+ cells and the immediate downstream CD90+EPCR- and MPP progeny fractions. This analysis revealed 5**4**  Supplementary Data 4
Genes (619): CAPG NRDC TIMM13 HLA-DMB SPIB MAP3K2 DDOST MRPL51 HM13 MAPRE2 TXNL4A PPP1R15A BAG1 TMBIM6 FTH1 ATP5MC1 ODC1 CYC1 ERCC1 SFPQ NGLY1 SCAF11 DPYSL2 IRF2BP2 RNASET2 CTSC COX17 LYPLA1 HLA-DMA LY96 LAMP5 MAPKAPK2 ARPC1B PSMB10 NOP10 ARF5 LGMN RHOA UQCRQ PRXL2A FAABTP LAIR1 RABAC1 SCAMP4 TPM2 AKAP13 THEMIS2 NR3C1 NADK SERPINF1 SNRPE DYNLL1 AKAP9 PFDN2 CHMP4B PSMB4 MLF2 MYL6 TSPYL2 BCL11A LUC7L3 FLOT1 FAM53C PARP10 SEC31A UQCR10 KDELR2 APH1A COX7A2 CDC40 SEC63 H3-3A KIF5B ATP5F1A LMAN2 DSTN CYRIB RBBP4 SSR1 PPP1R2 UBE2E3 RNF149 RAB11FIP1 ATP6V0B TCF4 CD164 HLA-DRA CST3 COX6A1 PRMT9 TRAPPC1 PLAC8 PDIA4 ACADVL MEF2D SUMO2 UBE2D2 TCOF1 FEZ2 ZRANB2 PRDX5 PTBP3 C1QBP CSF2RB SUMO3 UBL5 UBL7 ATP5F1C CCNL1 SPCS3 BCLAF1 DDB1 CHCHD2 FCER1G CXCR3 RABGAP1L DPP7 PEBP1 MANF UNC119 REPIN1 COPE SLC7A5 JUND SEPTIN9 FCGRT MLEC STMN1 PDIA6 CIAO2A TMEM219 PGLS TMEM141 SND1 GSN A1BG ATP5MC3 ARPC2 DUSP5 SDHAF3 DBNL ATP5MF HLA-DRB1 SRP14 NUDT5 RGS2 MTPN FOSB AP1S2 LAPTM4A LILRA4 LSM5 PIK3AP1 SELENOH NACA ITM2C RNF11 PARVG PARK7 LSM3 MIIP DNAJC4 GGA2 USF2 KRTCAP2 OAZ1 BRK1 TMIGD2 HIGD1A CYSLTR1 CCDC69 GUK1 PSMB3 ADA ACTN4 RUNX2 ATP5F1E MRPL36 TRAM1 CBFA2T3 IQGAP2 NOP56 HMGN2 SULF2 ATP5ME PLEK DNAJC3 HMGN3 PRKRA OS9 RPL23 OSTC TMEM50A ARPC5 SELENOS MIF4GD RBM6 CANX PARVB SRSF9 PSMA3 COX7A2L MYL6B IRF8 JMJD1C UNC93B1 SAMHD1 CD2AP GRSF1 ATG101 SCT DAB2 ALDH2 GTF2I UBE2E2 UBE2A NOPCHAP1 PABPN1 NEK8 TRABD LYN LPXN VMA21 DNAJC7 SHD ATP5F1B CCDC186 CD74 SELPLG MGAT1 FERMT3 SNRPN MOB1A NBDY PPIB BRI3 TMEM179B TMEM59 SPNS3 PHACTR1 ERGIC3 TMX1 NDUFAF3 MYDGF SRSF7 OPN3 CD68 GTF2A2 NCF1 TMEM256 PIM3 CTSB APP GTF3A SPCS1 MYL12B ATP5MK SKAP2 CYTH4 PAIP1 GNAI2 LGALS1 ANKRD12 RUBCN TXN CYBB ZNF791 TRAF4 SOX4 ZNF428 LILRB4 GZMB KRT10 TRIM22 NENF DGKZ AREG AHI1 RGS1 CORO1C DNASE1L3 MYBL2 TPM4 BCAP31 NDUFA11 ZDHHC17 NUDT22 CNPY3 PNISR RBM25 CHD9 DCPS SLC15A4 CBX4 UQCR11 LAP3 JTB PRKCB COMT VIM TM9SF2 EIF4G2 ARPC3 ADI1 DERL3 COX6B1 SLC25A5 YPEL5 H3-3B EIF4A3 SEC61G ARLN MAP3K8 GNAS PPP1R14B IDS XBP1 GPAA1 ERH UGCG RASD1 TIMM8B MYL12A PAXX SLC38A1 CALM2 HNRNPD PROC TAPBP C12orf75 TMEM258 COX8A CIAO2B COMMD6 LSP1 SPINT2 ROMO1 MGST2 GSTP1 ZEB2 APBB1IP NDUFC2 SEPTIN6 CYB561A3 SH3KBP1 ACTR2 NAPA GDI2 SEC11C OTULINL DDIT4 OST4 TNFRSF21 KLF10 P4HB PSMA4 RHEX POMP RPLP0 FAAP20 ABHD15 SUPT5H HINT1 TNNI2 NEDD8 SLC20A1 RBX1 SYNGR2 SIDT1 FYTTD1 ITGAE SNX9 SMIM14 CXXC5 GLIPR1 SCN9A RRBP1 ST6GALNAC4 TRA2B MYADM RNF5 PHB1 UCP2 ELF2 DNAJB11 LRRC26 TMED9 ACTG1 CPNE3 ATP5MJ HMGN1 YWHAZ LENG8 CD36 NDUFS6 ZDHHC4 SERF2 KLF6 NIBAN3 PLD4 TRMT112 IFNAR2 KLF4 CSF2RA GPR183 MAP1A SEL1L3 RBIS HMGA1 VAMP8 SH2B3 MACROH2A1 FCHSD2 DHRS7 BUD23 SERP1 GPX1 DBI PHYKPL PTPRE MIDEAS ANKRD11 NDUFB1 GNG7 BST2 CMTM3 VEGFB NHP2 IL3RA C11orf58 SNX3 TYROBP TP53I13 LAMTOR5 TCL1A CYBA EIF3L PSMA2 PLP2 UFM1 PTPMT1 PDIA3 EID1 CDK2AP2 DAD1 ATOX1 MPEG1 GNA15 TAX1BP3 COBLL1 TMCO1 PTMS RPS6KA4 CCDC50 CFL1 HINT2 TMA7 GAS6 PSENEN SUB1 RNF130 MS4A6A HLA-DPB1 BCL7A ARL4C HNRNPC ARMH1 MZB1 BHLHE40 SVIP MTDH PYCARD COX6C COXFA4 RAC1 SRP72 ANAPC11 LMAN1 TMEM208 HNRNPUL1 TACC1 TAGLN2 CLEC4C CLN8 WDR1 ATP5PF GRN PNN TM2D1 SNRNP25 HERPUD1 JAML SIVA1 GNB1 CBX6 COMMD3 SPCS2 HLA-DRB5 CAT JCHAIN TMED10 CDKN2D PSAP DDAH2 COPZ1 RPL22L1 TSPAN3 PPM1G N4BP2L1 PTCRA SFT2D1 KTN1 PLAAT3 DCK AKR7A2 UBE2J1 HLA-DPA1 GNG5 ZFAT STX7 TMEM147 TBL1XR1 SMIM3 ZMYM2 NDUFV2 APPL1 IGFLR1 UBXN4 LAMTOR1 IRF7 NPC2 TSPAN13 ARF1 RBM3 SRGN ALOX5AP ATP5MG PTRHD1 CD99 RNASEH2B ALG5 SFT2D2 NCKAP1L TLN1 HSP90B1 SINHCAF PPM1K ATP6V0E1 ERP29 HLA-DQA1 FKBP3 FKBP1A SMPD3 IDH3A FABP5 POLR2J3 HSPA5 PTPRS BID TGFBI RPN1 ST3GAL2 TPP1 SSR3 NDUFA2 HLA-DQB1 SDF2L1 AP3S1 GABARAPL2 ZNF706 ADPGK NIN SMARCB1 NDUFB4 TMED2 NDUFB11 CD4 CLIC3 TTC3 SEC61B GAPT OFD1 APEX1 MDM4 IRF4 SELL MAPKAPK3 CCDC88A COX5A RPS11 NDUFA1 DDX24 SELENOF OGT RPN2 PPIA TMEM109 LDLRAD4 NUDT1 BLNK PHPT1 ARHGAP4 H2AZ2 MEF2C FKBP2 ANAPC16 FCER1A DDX17 SYK RNASE6 SSR4 B4GALT1 AKR1A1 NUCB2 CTSZ UBE2K CYFIP2 ARID3A CUX1

Column: 41467_2022_29675_MOESM7_ESM.xlsx-Gene_Modules_Oetjen-DENDRITIC_CELL
Caption: EPCR+ cells and the immediate downstream CD90+EPCR- and MPP progeny fractions. This analysis revealed 5**4**  Supplementary Data 4
Genes (641): SSR3 COX7B SUMO3 TIMM10 TUBB4B FABP5 ATP1B3 PRELID1 ARL4C ATXN10 MIDEAS RBX1 COMMD9 IDH2 HADHA CLEC4A ALDH2 RILPL2 OGFRL1 ATG3 SKAP2 VIM MOB1A NDUFS8 CKS1B UBE2E2 TMED10 KIAA0930 HCLS1 GNAS HNRNPD ADISSP FGL2 SUB1 FGR SNRPD1 LAT2 NDUFB4 RASSF4 PSAP ARL5A SPINT2 PLD4 AP1S2 BASP1 CORO1A SNRPE ATP5F1E TAGLN2 PLP2 PHLDA2 MARCHF1 SCO2 CD74 GSTP1 ERH SAMHD1 DEK PPIB TUBB PLAUR ZNHIT1 CSF3R CTNNBIP1 CYRIB SCP2 COPE MTPN PRMT9 PSMB3 SRP14 PLSCR1 GTF2A2 C12orf75 DNAJC4 ACTB RGS18 NDUFA2 BID UBE2L3 ETV6 ATP2B1 SHTN1 IL13RA1 NDUFA13 CALM2 TMEM109 LSM4 ARPC5 NDRG2 PTMA PHACTR1 GPX4 BST2 CASP1 CYBA TMEM14C MTMR11 LPXN NPC2 COX8A TMEM258 NDUFB5 LMNB1 PTRHD1 HLA-DPA1 SEC61G ATP6V0D1 EFHD2 ATP5PO CIAO2A PCBP1 OSTC TXNDC17 TNFSF13B PPA1 PHB2 SEC13 RNASET2 UQCRQ APH1A TGFBI AIF1 CD302 ANAPC11 GNB2 RNASE6 PGLS SNRPB TMSB4X TUFM TPM4 DPYSL2 ATP5MC3 PAK1 CAPN2 LCP1 RAB11FIP1 LGALS1 NDUFB2 PYCARD HSPD1 LGMN COX4I1 PSMA7 CENPW ATP5MF CLEC10A MKI67 MPST SRSF9 DDX21 UVRAG DDT FOSB VASP GABARAP COX6A1 CRTAP MGST1 OSBPL8 ZNF503 SRP72 ATP5PB MAFF ANP32A OTULINL RAB31 HINT1 HLA-DPB1 ATP5MC1 BLOC1S1 TKT ARPC3 CD1C PPT1 TPM3 IL1B EIF3M SERF2 EIF3A GAPDH TMEM107 ATF3 PDIA6 MT-ND4 HERPUD1 GPX1 LSM3 FLT3 SH3BGRL3 CD83 TYMS ENO1 CD63 SUMO2 PRDX3 PARK7 CEBPD CCT8 MIS18BP1 KCTD12 ALCAM KLF10 NDUFAB1 SELENOH PPA2 MEF2C LST1 ATOX1 MT-ND1 TSPO IFI27L2 DECR1 RNASE2 YBX1 GNAQ CSTB ATP6V0B FCGRT RAN RBM3 GGCT ARPC1B NDUFS7 GDI2 SYNCRIP EIF4EBP1 ACTR3 MT-CO3 ITGB2 COX7A2 SNRPD3 FCER1G CPPED1 MAP3K8 SNRNP25 GNAI2 NREP UPF2 CLTA SLC25A3 ZFHX3 PEA15 RBPJ C1orf162 GSTO1 PPP1CB CRIP1 CSTA HIGD2A RCC2 S100A10 ANKRD28 APIP NDUFA12 NDUFB10 RAB7A SNX10 LYN RGS10 SH3BGRL VMA21 JAML ATP6AP1 PGAM1 INSIG1 SEC11A RAC1 H2AZ1 PLBD1 PSMA4 SNX3 PRCP PCBP2 FOS TNFAIP2 SPI1 COX17 ATP5F1C PSMB7 MRPL23 SUPT4H1 NDUFA11 MGST2 HSBP1 MYL6 ANXA1 BRK1 SYNGR2 SMS TPI1 OXA1L NDUFB11 COX6B1 SYK RTN4 CAPNS1 LYZ SFT2D1 BHLHE40 ATP6V1F ID1 BTK NICOL1 IFT20 STK17B DNAJC15 DUSP23 ZNF385A GSN HMGN2 YIF1B CTSH IMPA2 MTHFD2 AP2S1 SULF2 TIMP1 COX5A RNH1 CKLF LRRFIP1 SAT1 FIBP CAMTA1 GTF3C6 GNG5 CCDC88A LTAP1 ATP5F1A PPIA MIDN YWHAE CDK2AP2 PABPN1 CLIC1 ERGIC3 KTN1 LY96 ITGB1BP1 PKM FES PSMA2 CD86 HNRNPC S100A6 PGK1 RBIS KCNK6 FCER1A SOX4 CNPY3 H4C3 CALR PLEKHO1 RGS1 VPS29 LY86 MRPL51 BANF1 NUCLEOLIN CHCHD2 SH3KBP1 HSD17B10 UPK3A MTCH2 PSMA1 NAP1L1 GNB1 EREG UBE2A S100A11 SLC31A2 SSR1 AHNAK ITGAX MTMR14 APLP2 EIF5A TMEM167A NDUFB1 RPS6KA4 ALDOA IRF2BP2 FTH1 HLA-DRA CAPZA1 NCF2 ETHE1 GLIPR1 TUBA1B RPN2 NME1 SEMA4A PFDN2 RPS24 S100A4 HMGN3 NUDT1 HLA-DRB5 HNRNPA2B1 LSM5 CHP1 SNRPF ACTR2 ARF3 C19orf38 ATP5F1B DUT MDH2 TIMM8B IGSF6 RNPEP RANBP1 GRB2 RPS11 TRAPPC1 CHMP4B UQCRC1 HLA-DMA CIITA WDR83OS HNRNPA1 NDUFB3 ERP29 MSN SPATS2L HNRNPA3 SERBP1 ACTG1 NIPSNAP3A IL18 WDFY2 CYC1 IGFBP7 HSP90B1 MRPL52 VAMP8 UBL5 COTL1 PCLAF H2AZ2 SLC25A6 DAPP1 COXFA4 IFI30 CACNA2D3 MACROH2A1 HLA-DMB SRGN LAPTM4A HCK ADI1 EIF3K NDUFV2 HAVCR2 CST3 APEX1 RGS2 CCT6A HNRNPAB CSF2RA PPIF PPP4C PLEK SLC25A5 ATP5MK TALDO1 CLNS1A EIF3L KIF22 SET HLA-DQA2 ZYX CD33 VDAC2 ADAM28 AKR7A2 MYDGF HDAC9 ARF5 DDOST HMGN1 GAPT KLF4 ARPC2 ATP5MC2 PTPRE CMTM6 ARPC4 HACD4 VPS35 TIMM13 SGK1 H3-3A CAP1 MT-CO1 PLAC8 ACAA1 CLEC12A ATP5MJ RAB32 ENY2 HMGB2 TIPARP IRF7 STMN1 NDUFS6 LSP1 ANXA2 ANP32B C1QBP SH2B3 METTL15 RHOA CFL1 NAMPT POLR2L GNA15 MRPL33 LAMTOR1 POMP UQCRFS1 DBI LAMTOR2 SPG21 PHPT1 CAPG ANXA5 PSME2 NENF MPEG1 CPVL MCL1 MTDH EIF6 COX5B GRN TPP1 LDHA FCN1 TOMM22 REEP5 OAZ1 RTRAF YWHAB FKBP1A LGALS9 TXN LILRA2 TCOF1 ATP5ME CARD16 ID2 SEC61B APPL1 MNDA TYROBP VDAC1 CCDC50 NUCKS1 IRF8 PABPC1 RHOG CAPZA2 CES1 PSMB8 THEMIS2 COMT SNRPG PSMB1 PON2 RNF130 UQCR10 SLIRP CANX CTSZ ARRB2 ITM2C ATP5MG YWHAZ ZFP36 HMGA1 DDAH2 HMGB1 NAA38 LAP3 LYPLA1 GPR183 NHP2 AREG CDKN1A MICOS10 CD1D MT-CO2 TBCA FBP1 SCNM1 SRSF3 CALHM6 MFSD1 LILRB4 HEXB NAGA MZT2B KLF6 IQGAP1 SFPQ JPT1 PFN1 LAMTOR4 UQCRH PARVG ATP5PF RAB34 DYNLL1 MLEC NQO2 YWHAH AKIRIN2 ENHO TMSB10 ATP5F1D HLA-DRB1 HLA-DQB1 PSMB2 MS4A6A TUBA1C SMC1A HLA-DQA1 ARF6 PPM1G NDUFC2 CFP STX11 MYADM LMNA ARL6IP4 LGALS2 TYMP

Column: 41467_2022_29675_MOESM7_ESM.xlsx-Gene_Modules_Oetjen-MEGAKARYOCYTE
Caption: EPCR+ cells and the immediate downstream CD90+EPCR- and MPP progeny fractions. This analysis revealed 5**4**  Supplementary Data 4
Genes (161): RBP7 ARL4A RNF11 RNF130 RNASE6 CSF3R RNASE2 FECH PDZK1IP1 HBA2 RGS2 CFD ALAS2 IL1B FCAR TNFSF13B S100A8 CD68 FOXO3 IFIT1B SLC25A37 GRN YBX3 TRIM58 EPB42 RAB11FIP1 LILRA5 GSPT1 CAPG TMCC2 BSG SLC2A1 UBE2B GLRX5 FGL2 CD14 MNDA MAFB EREG CYBB DMTN CPEB4 TYMP CFP COTL1 HBM CXCL8 PNP APLP2 CTSB RIOK3 LGALS2 CTSS AIF1 AP1S2 NCOA4 MARCHF8 SLC25A39 MARCKS HEMGN LGALS1 TMEM107 EPB41 PSAP GMPR ANXA2 NFKBIZ STMP1 BCL2L1 CAT IGSF6 GPX1 RPIA FBXO7 TRAK2 MIMS2 GPCPD1 AHSP RETN IFI30 HBQ1 MPEG1 EIF1AY SOD2 STRADB FKBP8 TNS1 FCGRT S100A11 GABARAPL2 SEC62 CLEC4A G0S2 S100A9 CD36 ADIPOR1 NFIX FCN1 MS4A6A STXBP2 SNCA KLF4 CCL3 MKRN1 LST1 TYROBP ZEB2 S100A4 LGALS3 CLEC7A SPI1 GUK1 S100A6 MXI1 PLAUR PLBD1 TENT5C CCNDBP1 OAZ1 SAT1 KRT1 S100A12 UBB RAB31 CLEC12A CST3 SERPINA1 MPP1 PITHD1 BLVRB LYZ CTSZ CSTA CEBPD TOP1 CTSD VCAN PYCARD SLC4A1 HBA1 CPVL DCAF12 CD302 NCF2 ZFAND5 BPGM KCTD12 PGD FTL BNIP3L CMAS TALDO1 SELENBP1 FCER1G MAP2K3 GLUL TSPO HBD GYPB NAMPT HBB

Column: 41467_2022_29675_MOESM7_ESM.xlsx-Gene_Modules_Oetjen-LATE_ERYTHROID_PROGENITOR
Caption: EPCR+ cells and the immediate downstream CD90+EPCR- and MPP progeny fractions. This analysis revealed 5**4**  Supplementary Data 4
Genes (223): TALDO1 CHST2 TANK RHD TFRC PRDX6 NARF MOSPD1 RSAD2 GMPR SPECC1 RNF11 TRIM58 RHCE OPA1 CR1L CTSB PITHD1 GPCPD1 LGALS3 MXI1 UBE2B TAL1 PIGQ BCL2L1 TFR2 C14orf119 MGST3 RHAG TLCD4 DCAF12 NUDT4 AK1 CA2 REXO2 UCP2 GCLM WNK1 GLRX5 YIPF6 FBXO9 MAP2K3 SLC7A5 JAZF1 NFIX EMC3 PSMF1 OAT OSBP2 GABARAPL2 SLC25A39 EIF1AY ANKRD9 TMCC2 TOP1 STRADB CTSL NCOA4 SLC14A1 SLC1A5 MYL4 ACSL6 MOB1B MARCHF3 UBAC1 BAG1 SELENBP1 NCEH1 RBM38 MINPP1 SMIM1 SEC62 TNS1 TERF2IP ASCC2 CDC27 SDE2 HAGH STMP1 ANK1 CCNDBP1 GYPE GYPC CAT FBXO7 EIF5 RNF10 KLF3 TMPRSS9 BNIP3L CA1 TRIM10 HBG2 RGCC SLC2A1 UROD GPX1 BSG MIMS2 EIF1B HBM PNP ADIPOR1 HBA1 NPRL3 FBXO34 SLC40A1 YBX3 PPME1 HBA2 RIOK3 TUBB2A ERMAP DCAF6 UBXN6 SNX3 IFIT1B RIPOR3 RB1CC1 SOX6 CISD2 HBD GUK1 EPB42 CD59 CLIC2 HBB USP15 SNCA SMOX DCUN1D1 HMBS ST6GALNAC4 E2F4 DPM2 CCS MKRN1 BLVRB ITSN1 SPTA1 MPP1 FECH GYPB PTMS TBCEL PRDX2 RBX1 ALAD PDZK1IP1 FRMD4A FGFR1OP2 TSPO2 CD36 ATOSB UBE2H TSPAN5 TANGO2 SLC25A37 BSDC1 TFDP2 GSPT1 NPL STOM SMIM5 TMEM86B ACP1 ISCA1 VCF1 CPEB4 H1-0 NT5C3A HEPACAM2 XPO7 ALAS2 LYL1 MBOAT2 DMTN TESC KLF1 AHSP FIS1 EPOR PIM1 MARCHF2 C9orf78 CMPK2 CMAS SLC25A38 UBB ARG1 FKBP8 ARL4A RFESD TRAK2 PDCD10 MARCHF8 GATA1 TMOD1 BPGM KRT1 CPOX CLCN3 FBXO30 FOXO3 EIF2AK1 SLC4A1 GYPA HBQ1 RPIA NFE2 LPIN2 EPB41 FAXDC2 YPEL4 ARF4 RAD23A PRR5 GLUL PIP4K2A DCAF11 GDE1 HEMGN TENT5C

Column: 41467_2022_29675_MOESM7_ESM.xlsx-Gene_Modules_Oetjen-EARLY_ERYTROCYTE
Caption: EPCR+ cells and the immediate downstream CD90+EPCR- and MPP progeny fractions. This analysis revealed 5**4**  Supplementary Data 4
Genes (455): C21orf58 GYPB SLC29A1 HMGN5 DMTN TSPO2 SLC38A5 TOP2A HMGB1 NUCKS1 CTNNAL1 PRIM1 PRC1 NDUFAF3 AURKA CDCA4 STRADB NUDT4 ASF1B XK CAT TRIM10 FHL2 NDUFA6 RBBP4 MKI67 TMEM106C IL40 CENPW ATP5IF1 HBQ1 KNL1 DTYMK YIPF6 HIGD1A SPECC1 TACC3 DEPDC1 PRDX6 RHAG E2F2 SMC1A DCAF11 H2AC20 ERMAP H2AX H1-0 HAGH TFRC SHCBP1 TANGO2 ANP32E SPTA1 BSDC1 HBA2 AQP1 DNAJA4 CENPU CENPK RILP PTMS CENPN HINT2 PARVB SACK1D NAPA NME4 TLCD4 CKS2 BIRC5 SMC4 MGST3 FANCI SLC4A1 TROAP AMMECR1 ANP32B CDCA3 CPOX HMMR RHCE GCLM GMPS CDC20 GYPE TUBG1 DHFR GMPR PPOX HDAC2 FBXO7 HMGB3 GGH SNX22 UBE2C NCAPG CENPA KIF22 SLC25A37 ICAM4 ACP1 NEK2 EIF1AY ECT2 DYNC2I2 KNSTRN CYC1 USP1 MPDU1 ACHE SMC3 GINS2 NUSAP1 UROS ELOVL1 RNF123 ASF1A VRK1 NSD2 SLC20A1 CMPK2 TPX2 TUBB4B HBB NUF2 DNAJC9 PSMD2 HMGN2 TXN USP14 TP53BP2 MINPP1 TSPAN13 CBX5 TFR2 CDKN2D MAP2K3 HSP90AA1 CENPE AP2A1 TMBIM1 MCM5 GFUS YBX3 ANK1 PARPBP CKAP2 PSMD1 HBD C8orf88 H2BC9 MPP1 USP15 PCNA RAD51AP1 SPTB ACSL6 STEAP3 MCM3 ALAS2 MBOAT2 DCK RRM2 YBX1 DUT COX17 SLC22A16 LGALS3 HBZ LYL1 BCAP29 OSBP2 RNASEH2C H1-2 ALAD RHD GTSE1 UROD ATAD5 TFDP1 SLC43A1 CYB5A CDKN2C H2AZ1 RAD21 VBP1 DYNLL1 LBR TUBA1B MZT1 ZDHHC3 DHRS13 RNF5 FAM117A DLGAP5 CENPM EIF2AK1 CMAS PIP5K1B TPM1 GFI1B AURKB ATG4D BUB1 HSF1 FEN1 SLC14A1 ANAPC11 SKA2 GYPA OAT KIAA1586 UBB NAA50 CA3 UQCC2 SLBP MYL4 PRDX2 GMNN NAP1L4 MACIR ATP5MF CTSE MCM4 SRI NUDT1 RBX1 CENPF CPEB4 BSG KIF20B LRR1 TPGS2 RPA3 CTSB UBE2S ARPC1A PLK1 GPSM2 UBE2T CKS1B SLC2A1 KIF11 LPCAT3 CCNE1 FAM13A KLF1 ATAD2 FBXO9 PRDX3 STOM LRRCC1 HTRA2 RFESD PCLAF CD59 ZWINT TMOD1 AHSP RAB3IL1 TNS1 GYPC SPC24 TMEM86B LXN TCP1 CKAP2L ARHGAP11B KIF23 BLVRB CALM3 CCNB2 SOX6 DCAF6 RAN RAD23A POLR2I MAD2L1 CCDC167 CDC27 CALM2 HDGF ESCO2 HEMGN PIGQ ANKLE1 UBAC1 GLRX5 CCT2 TSPAN17 RAB13 CR1L SGO2 DCTN3 CHAC2 SNCA CDCA8 EPOR ADD2 OPTN SLC25A39 HJURP TALDO1 CAPZA2 HAT1 GUK1 TMEM14B AK1 DAAM1 MPC2 ATP1B3 SLC22A4 VCF1 YPEL4 KPNA2 PRR5 NCAPG2 CTSL KEL FBXO5 TAL1 ACKR1 ABCB10 PSMD9 SLC48A1 TMPRSS9 RGCC CRLS1 UCP2 DEK H2AJ HBM TMEM14C HNRNPAB ASH2L HBG2 FGFR1OP2 NARF MFSD2B TUBB2A TMPO COPS3 TESC NFE2 AGO2 RDX CDKN3 ARL6IP1 DPM2 HMBS CCNA2 RPIA VDAC3 CCP110 CD36 KIF15 CD58 HMGB2 TRAK2 SLC1A5 MXI1 AP2S1 TUBA1C HK1 KIFC1 EPB42 LEPROT CDK1 SMIM1 NFIA PSMC3 TUBB1 ST6GALNAC4 SMC2 CARHSP1 ARL6IP6 ADISSP JAZF1 PCMT1 SNRPG ASPM WNK1 BCAM SMIM5 CCNDBP1 SEC22C PTTG1 MIMS2 CA2 TFDP2 SELENBP1 FECH EIF2S2 AP2M1 RFC4 E2F4 ZFYVE21 ETFA PDZK1IP1 H3-3A ATP1B2 MIS18BP1 DEPDC1B CYB5R3 YWHAH CCDC34 NPL RACGAP1 CBX3 FKBP8 RRM1 MXD3 HEBP1 SGO1 SLC11A2 GUCD1 CLTC CLSPN PPME1 RAB6B TOP1 KCNH2 MCM2 MYBL2 BTG3 IDH2 TSPAN5 METAP2 NDC80 SNX3 TYMS TK1 TUBB BOLA3 RHEB STMP1 CYBRD1 MCM7 CHPT1 RANBP1 CA1 SVBP TCEA1 HBA1 H4C3 KMT5A EZH2 CCNB1 PBK CDCA2 WIPI1 TXNL1 CISD2 GATA1

Column: 41467_2022_29675_MOESM7_ESM.xlsx-Gene_Modules_Oetjen-LATE_ERYTROCYTE
Caption: EPCR+ cells and the immediate downstream CD90+EPCR- and MPP progeny fractions. This analysis revealed 5**4**  Supplementary Data 4
Genes (1134): CDC42BPA CD59 FANCI DNAJC8 ASH2L RPS3A TCP1 NDUFC1 DYNC1I2 TSC22D1 COXFA4 LRRCC1 HMGN5 TXNDC17 TIMM44 EXOSC3 SPC24 FHL2 GTF2A2 MALSU1 IGF2BP2 NAA20 ELAVL1 BAG1 CENPU SMC2 NSMCE2 SDHA MRPS9 XRCC6 MRPL13 CDC5L ARMC10 COX7A2L NDUFAF2 PSMA5 POLR2K PGD EIF4H GLRX3 MT-ND1 GAPDH ENOSF1 TRUB2 POLD1 KEAP1 SNRPC SNRNP70 THYN1 DHX9 GMPS DCUN1D5 GSPT1 HSPBP1 TTLL12 RFC2 MTCH2 PSMG3 METAP2 ACTL6A PSMB1 MRPL36 TPRKB ZMYND8 HMMR SLC25A21 HIKESHI PSMA1 TOMM40 ATP5ME CCDC124 MAD2L1 PARP1 PRPF40A FKBP1A CCDC28B HADHA NUCKS1 PSMC6 ETFA RPS2 MGST2 UBE2E3 TPGS2 ARL6IP1 ATP5IF1 NUCB2 COX5B LMNB1 ENY2 RPL4 NAP1L4 PSMD1 KCNH2 SNW1 ARV1 A4GALT KGD4 BSG NME1 HMGN2 KHSRP FIS1 ZNF593 BZW2 ISCA2 NENF PBK VBP1 LUC7L3 GART MRPL1 ATP5MF MRPS10 EPRS1 ORC4 EPDR1 TSFM NMI FBXO7 RFK PLIN2 NDUFB3 GHITM AMD1 UQCRQ PHPT1 IPO5 TOMM22 CHEK1 COX6A1 ATIC TMEM183A MRPS18C DIMT1 GCSH MRPL16 MYH10 POLE3 MPDU1 NDUFB10 MCUR1 UBA2 NDUFAF8 IFRD2 TPX2 MFSD2B CYC1 SYNCRIP CBX5 HNRNPAB CALM3 CDK1 MRPS31 EIF2S2 EWSR1 VARS1 RFC5 ORC6 P4HB MLLT3 SLC43A1 CHPT1 TEX30 HNRNPK PHB1 NDUFV1 TCEA1 ANAPC11 TST SLIRP PFDN2 SLC25A37 MCM7 CCNB1 STRADB PFDN6 EXOSC4 C1orf174 SRP14 PSMG2 MGST3 CCDC14 TSPAN17 RDX C16orf95 NDUFS2 SPN DECR1 RBBP7 RRM1 NOL7 HPS1 SELENOH PSMD14 DDX1 NDUFS5 CLSPN RTF1 HNRNPA1 NAA50 CCT3 TARDBP ZNF706 SRSF6 SRI CENPN APOE NARF CDK6 CAST GNL3 SFPQ SCPEP1 PRKDC NDUFA10 LSM6 CBR1 NMU SRP72 CPOX HARS1 PSMB7 GYPC ANP32E MRPL17 CISD2 MRPS11 CKS2 ATP5F1A PNN CCDC112 RPL26L1 MRPL11 SUB1 ROGDI SEC61B NDUFV2 HADH MYC ABCE1 SKIC8 MTX1 H1-3 FXN EEF1E1 PFDN4 FAM178B MRPS18A DSTN DYNLL1 ARPC1A NDUFA6 HEMGN ZFYVE21 MRPL4 SRSF4 RIDA C1QBP COPS5 TAL1 DCAF11 DAZAP1 HSBP1 WDR12 MRPL15 EIF1AY MRPL34 UBE2T HPRT1 EIF4G1 OAT UBE2C PDHB EIF3J HSPA8 MRPS33 PRELID1 WDR18 CACYBP ICAM4 RAD23A ATP5MK NACA NDUFB6 COA4 TMPO EIF1AX NPM3 MYL4 MCM10 NCAPG YBX1 PSMB5 CA2 NDUFA7 BANF1 MRPL42 NUCLEOLIN MRPL50 H2AZ1 TK1 MRPL32 HTRA2 E2F4 TIMM50 MRPL35 NET1 RPL14 NDUFA13 LDHB ADRM1 LYAR SUMO2 CDC20 FH LRPPRC PES1 CASP6 VPS25 TSPAN13 TUFM CTSE HACD3 MRPS25 PSMA2 MDH1 HDLBP KTN1 GAR1 UQCRC2 POLR2L AP2M1 CHCHD3 PDCD4 SNX3 POLR2F DUT RPL29 RPL36A LRRC59 MKKS MPP1 NDUFB8 HDGF SRM MRPS23 SNRPA1 UBE2V2 RPS5 DNAJA4 POLR2I CEP57 AURKAIP1 NDUFB4 COPS4 BTF3 BABAM1 TMEM14B BCAP29 APEH SNRNP25 RPLP0 XRCC5 STRAP EPOR COMMD4 SNU13 COX5A NOP56 FTH1 RTRAF RHAG MTHFD1 GPATCH4 ST13 LMO2 ST6GALNAC4 RFC4 GCLM YWHAE THOC6 CMAS ACADVL DNAJC19 HSPD1 SIGMAR1 SUPT16H MCM5 PAICS FN3KRP ANP32A TP53BP2 CHID1 TIMMDC1 ERH ANK1 CHCHD2 VPS29 ATP23 ACAT1 SSRP1 GNG5 LXN MRPS7 SET VKORC1 PA2G4 GLO1 GDI2 STOML2 TIMM10 RARS1 B3GALNT1 SLC25A39 POLE2 SLC29A1 RPL23 DDB1 FECH MRPS14 MT-CO3 ERI3 MCM2 KPNA2 VDAC3 MRPS34 SNRNP40 HNRNPA3 ATP5MC1 DHX15 PSMA7 ARMC1 PLA2G12A KHDRBS1 SF3B5 TOP1 GGCT MRPL20 DARS1 NOP10 ADSL STIP1 EIF4E MINPP1 PSMD11 PSMB3 EBNA1BP2 HNRNPC BLVRA EPB42 FCGRT NUDT21 HSP90AA1 NDUFB7 DSN1 HNRNPM HNRNPA2B1 DCAF6 MRPL2 SLC40A1 METTL5 PIP5K1B FKBP4 GLRX VCP TIMCC TIMM23 NDUFAB1 NIFK CIAO2A MRPL57 CCNE1 ATP5MJ CHAF1A MRPL23 SDHD USP1 RCL1 UCHL3 METTL13 CRLS1 TBC1D7 AIG1 UROS RNASEH2B HNRNPD CAPRIN1 MRPS16 IMPDH2 CREG1 STAU1 LAGE3 RBM17 BCL2L12 USP48 DDX21 SRSF10 AKR1C3 PXMP2 PYURF CCT6A HAT1 EI24 PSMD9 AHSP COA1 CENPF MKI67 PSMD6 POLDIP2 FUNDC2 UQCRFS1 PTTG1 MRPL3 CPVL TANGO2 DNPH1 DPY30 APEX1 NME4 PSMF1 CARHSP1 PPIA RPS27L LSM5 MRPL28 RPL7A CAPZA2 POLR3K PRKAR2B ATP5PF BCCIP HNRNPF UNG MIF TMEM141 RBM8A HNRNPH3 IFT25 CCDC47 MYBL2 PRDX6 ASF1A HINT2 TPM1 MPLKIP AK1 DLD SRPK1 HADHB RPL37A TMEM14C OSTC MDH2 RPS23 HMGB2 MRPL22 CFAP298 HMGB1 HK1 ISOC2 WDR43 REXO2 POMP HEBP1 HDDC3 EXOSC7 ATAD2 RIF1 PPA2 SUPT4H1 MPC2 SMC6 PRPS1 ATP5PB HAUS1 PCBP1 PDHA1 CD36 UBE2K UQCC3 RPA3 PKLR MSH2 GYPA EIF5A LSM4 CCNA2 PSMC1 EIF3M EIF4EBP1 MRPS22 PSMC3 CANX DNAJC15 NDUFAF3 TUBB EIF6 FAM89A LTAP1 PYCR1 RPA1 TESC TIMM8B SRSF2 MAP3K13 PHF5A PSMG1 EIF5AL1 DKC1 MRPL55 ACADS EEF1B2 PPIF NHP2 CENPV CHAC2 KLF1 NUF2 MTDH HMGB3 FADS2 PARK7 PSMD4 CBX3 PSMA3 KARS1 GTF3A PEBP1 NFE2 TXNRD1 PRDX4 RAD21 HAGH PABPC4 CA1 YWHAG SSBP1 FKBP3 MRPS18B AK6 IMMT TRAP1 CDCA4 UQCRH MZT1 DEK MCM6 RAD51C NFIA HMGA1 MAGOH CCT8 LAP3 CYTL1 SRSF3 AP2S1 PRDX2 ACSS1 RUVBL1 PTMA EIF3I FARSB AURKB MRPL14 KIF20B HNRNPR CLNS1A TP53 CLTA PSMC4 TUBB4B RPL8 RRP7A SNRPG GNL2 PIN4 ATOX1 MRPL37 ECH1 POP7 NPM1 PCCB AK2 ZNRD2 PSMD3 LSM3 EIF2B3 SPTA1 ERGIC3 ACOT13 SF3B6 HMGN1 LEPROT PSMC2 METTL21A CYB5A MRPL27 SNRPD1 SNRPE HSD17B10 GFUS TUBB6 CLN6 CDK4 EGFL7 ILF2 SLC39A3 LPCAT3 POLR2E G3BP1 MCM4 RBIS MRPL51 MRPL52 SMIM1 CALM2 SLX9 CCNB2 TLCD4 SF3B3 TUBA1B BAZ1A RUVBL2 AURKA MRPL21 PRPF19 YWHAQ MRPL39 REC8 ADI1 POLR2H CNRIP1 LARS1 GCAT EIF4E2 MED8 PSMD8 DYNC2I2 THOC3 RNF5 GTF3C6 CSNK2B MYB COX7B HMBS PKIG HNRNPA1L2 NUP62 RANBP1 PARVB GADD45GIP1 EXOSC8 TXNDC9 MND1 PPIG DMAC1 SDHC NELFCD LSM7 UBL5 APOC1 CDT1 NOLC1 UQCRHL PHF6 RNASEH2A KPNB1 CPSF6 SRSF1 VRK2 UBE2I HLTF USP14 SNRPA SYNGR1 ISOC1 MRPS15 YBX3 SRP9 GUCD1 RPIA S100A6 ZWINT MRPS2 SF3A3 ATXN10 PHB2 GMNN RRM2 CSNK2A1 AIMP2 CKS1B CCT7 DPM1 CDC6 PLEKHJ1 FEN1 RAC1 CSE1L LMNA FAH TXNL1 DDX39A GSTO1 SMC4 ZNHIT1 DENND10 NDUFB9 PSMD7 SERBP1 UTP11 PPP4C EXOSC5 TMA16 ARL6IP6 STMN1 SLC39A8 STK25 PPP1R14B RFC1 HSP90AB1 DNAJC9 EPCAM BRIX1 PCMT1 PDIA6 DTYMK ACAA2 ATP5MC3 EIF5B HELLS HSPB1 COMMD1 SOD1 PSMB2 KEL SMC1A EZH2 PDAP1 FARSA SLC38A5 NDUFC2 DAAM1 OLA1 NDUFS4 THOC7 ADD2 NAA10 MRPS28 RPF2 ALDH1A1 RPL5 TFR2 MIMS2 TFRC CCT2 PTBP1 ICA1 H1-0 PRPS2 DDX46 ATAD5 UQCRC1 CTNNAL1 RBX1 NAE1 TFDP1 RHOBTB3 UMPS EIF2AK1 NUP37 IARS1 TUBA1C PCLAF H2AZ2 PCNA RBMX GPN3 GINS2 GLRX5 BIRC5 CDKN3 RHEB U2SURP PAFAH1B3 DTL DNMT1 UCHL5 CENPK UQCR10 ADISSP RAN NASP SMARCA5 TRIAP1 PSMA4 RAB10 CCT5 HSPA9 RFESD RBBP4 SIVA1 PRDX3 YWHAH SNX5 BOP1 HPF1 NUTF2 CENPM MTX2 RAD23B JPT1 RPS24 MPST AHSA1 MCM3 CDK2 POLD2 H4C3 UHRF1 TXN RAD51AP1 NDUFB5 MSH6 ROMO1 RPL22L1 ITGB3BP MRPS26 TFAM RAB13 MRPL18 RTCB NUSAP1 PRIM1 LTV1 TARS1 MRPS17 KIF9 NARS1 RNF187 MRPS21 TIMM17A NDUFB11 PRKAB1 PPM1G ETFB RALBP1 TMEM14A NDUFA9 NIPSNAP3A ANAPC5 MRPL45 RPA2 HBQ1 PSMB6 SDHAF3 AHCY UBAC1 PSMD12 DLGAP5 LRRC75A SMS WBP4 MRPL19 COMMD3 TCEAL9 CAT HBS1L NIPSNAP2 LRR1 MIS18A ARL2 TOMM5 FAM13A GYPB PPP1CC MRPS12 SLC25A5 GGH CMSS1 VCF2 HSDL2 TYMS PDZD8 CASP3 TFDP2 RRP15 SLC48A1 DDT NOP16 KLHDC3 IFTAP APOBEC3C SNRPB MRPL12 NDUFS8 GFI1B NMNAT3 RNH1 RNPS1 MICOS10 CD82 RNASEH2C PSIP1 EIF3A TP53RK ENG RPS17 FDPS MRTO4 IDH2 BOLA3 VRK1 ECHS1 MRPL40 ATP5PO WIPI2 UROD FBL YEATS4 DHFR HIGD1A TIMM13 DCTPP1 MAP7 UQCC2 UBE2L3 CKAP2 NDUFA2 SLC25A3 SLC43A3 HDAC2 HSPE1 TMEM97 ODC1 SPINT2 MCRIP2 CDC27 NUDC HNRNPU PPIL1 GTPBP4 NDUFA8 CYCS BLVRB LBR SUMO3 SAMM50 COPS3 ABCB10 TRIM28 ILF3 SCCPDH PSMD2 SMIM10 DNAJA1 LSM2 MAGOHB GOT2 SRSF11 RPSA AP2B1 TOP2A SFXN4 NUDT1 TAF9 PRDX1 PPA1 TALDO1 AMMECR1 PRMT1 PAK1IP1 TPI1 CHCHD1 ALAD HACD1 IMP4 TXNL4A CCDC34 MACROH2A1 GATA1 NDUFB1 SLBP SNX8 SNRPD3 SKA2 HES6 NDUFV3 SSB ELOB NAA38 TRMT112 ATAD3A NDUFS6 PPIH CCT4 SNRPF FSCN1 TUBB2A CMBL MBOAT2 MAP2K2 PTGES3 QTRT1 MMADHC EIF2S1 RAD50 ATP5F1B MRPL47 TUBG1 NOP58 H3-3A NUDCD2 MORF4L2 WBP11 RFC3 NDUFS3 ECI2 MTHFD2 PRC1 ANP32B GLUL NDUFAF4 ELOC ESD CENPH CENPW TXN2 ATP5F1C CLTC SMC3 ATG3
